Source: Rummagene, which extracts columns of genes from supplementary tables. Genes are given as human symbols even where the study used another organism, and not in the table's order.

Genes (16): AGTR1 AR BAX BCL2 BIRC5 ESR1 ESR2 HIF1A MAS1 MKI67 NFKB1 NFKB2 REL RELA RELB VIM
Column: ijms-23-00052.nxml--Gene_Protein

Paper: PMC8744539
